Paper: PMC2722247
Source: Rummagene, which extracts columns of genes from supplementary tables. Genes are given as human symbols even where the study used another organism, and not in the table's order.

Column: emboj2009173s1.doc-0-Protein_or_Subunit
Caption: Supplementary Table I
Genes (50): AHCTF1 BUB1 BUB1B BUB3 CDC20 CENPA CENPB CENPC CENPE CENPH CENPI CENPK CENPL CENPM CENPN CENPO CENPP CENPQ CENPT CENPV CENPW CKAP5 DSN1 ERCC6L INCENP ITGB3BP KIF18A KNTC1 MIS12 NDC80 NSL1 NUF2 NUP107 NUP133 NUP160 NUP37 NUP43 NUP85 NUP98 PTPA SEC13 SGO1 SGO2 SKA1 SKA2 SKA3 SPC24 SPC25 XPO1 ZW10
